Gene lists read by software from the paper's tables and supplementary files (Rummagene). Names were converted to human gene symbols, whatever the organism studied; row order is not kept.

Genes (5): TRIM24, ERBB2, HGF, MYC, KRAS
Column: jci-135-191781-s317.xlsx-Figure_2D-Unnamed_3

Paper: PMC12520682
